Paper: PMC11245055
Source: Rummagene, which extracts columns of genes from supplementary tables. Genes are given as human symbols even where the study used another organism, and not in the table's order.

Column: nihpp-2024.07.03.24309917v2.nxml-Table_5-Gene
Genes (61): TAP2 DHX58 CFB PDCD1LG2 RMI2 IRF1 IFITM2 LCE3D HLA-A HLA-E IRF7 OASL ADAR ZFHX4 TMEM229B RAPGEF5 SP6 HLA-B SLC15A3 IL7 IFITM1 CRCT1 IL24 CTSS PGAP3 HCAR3 HLA-F IL6 STAT2 SPRR2D TAP1 HCAR2 GAST IL33R BATF2 SPRR3 PSMB8 C6orf15 HSPB9 STEAP1B LCE3E SOCS1 SLFN5 CBR3 PSORS1C1 TLR1 ZFYVE26 HNF4G HLA-C S100A7 TNIP3 HUS1B IFITM3 IL18R1 PSMB9 TMEM171 IL15RA CYSRT1 MAJIN SP8 NFASC

Column: nihpp-2024.07.03.24309917v2.nxml-Table_6-Gene
Genes (23): CXCL11 OASL CMPK2 IDO1 XAF1 RSAD2 IFIT2 ISG15 LAMP3 IFI27 IFI44 HERC5 BCO1 BST2 MX1 IFIT1 MMP13 IFI44L MX2 CXCL10 GBP4 IFIT3 IFI6

Column: nihpp-2024.07.03.24309917v2.nxml-Table_7-Gene
Genes (25): OASL IFI6 CMPK2 CXCL9 IFIT2 RASGRP3 ISG15 XAF1 CXCL10 IFIT1 IFNB1 RSAD2 ZBP1 MX2 MX1 APOBEC3A IFNL1 IDO1 BST2 IFI44L GBP4 HERC5 IFI44 IFIT3 CXCL11

Column: nihpp-2024.07.03.24309917v2.nxml-Table_8-Gene
Genes (22): SOD2 TRIM38 STX11 RGS2 BIRC3 TENT5C CXCL3 RIGI ASPM ARC IL6 NAV3 IRF1 PMAIP1 SOCS3 FOS HSPA6 IFI44 TENT5A PLAUR ZFHX4 IFIT1

Column: nihpp-2024.07.03.24309917v2.nxml-Table_9-Gene
Genes (25): IFITM1 IFI44L OASL CXCL11 HERC5 GBP4 RSAD2 IFI6 CXCL10 MX1 IFIT1 IFI44 GMPR IFIT2 IFI27 OAS1 ISG15 BST2 OAS2 MX2 IDO1 CMPK2 IFIT3 XAF1 LAMP3
